Paper: PMC7724571
Source: Rummagene, which extracts columns of genes from supplementary tables. Genes are given as human symbols even where the study used another organism, and not in the table's order.

Column: fmolb-07-565383.nxml--Gene_markers
Caption: Siemers et al., 2017. The major immune markers in different immunocytes were observed from **Table 1**  Relationships of SPP1 with the immune cell marker sets based on TIMERCD8ACD8BCD3DCD3ECD19CD79ACD86CD115CCL2CD68IL10IRF5INOSCOX2CD163MS4A4AVSIG4CCR7CD11bKIR2DL1KIR2DL3HLA-DPA1HLA-DPB1HLA-DRACD11cNRP1STAT1GATA3STAT6BCL6STAT3CCR8FOXP3STAT5BTGFB1GZMBHAVCR2(TIM-3)PD-1
Genes (34): CD86, CCR7, CD3D, VSIG4, CCR8, IL10, HAVCR2, HLA-DPB1, STAT5B, KIR2DL1, FOXP3, CD8A, HLA-DPA1, STAT3, CD19, TGFB1, HLA-DRA, MT-CO2, CD3E, IRF5, KIR2DL3, GZMB, CSF1R, CD79A, MS4A4A, STAT1, GATA3, CD8B, NRP1, CD163, CCL2, CD68, BCL6, STAT6
